Paper: PMC3593719
Source: Rummagene, which extracts columns of genes from supplementary tables. Genes are given as human symbols even where the study used another organism, and not in the table's order.

Column: v1.xml-Table_II-Gene
Genes (5): TNFSF15, NKX2-3, LACC1, IL23R, ATG16L1
